Gene lists read by software from the paper's tables and supplementary files (Rummagene). Names were converted to human gene symbols, whatever the organism studied; row order is not kept.

Genes (1585): AP5Z1, GRM1, GALNT2, PRX, DYM, SLC2A10, NDUFAF4, ABCA3, OTOG, OTUD6B, TG, KDELR2, BMPR1B, SLC24A5, DUOX2, TNFRSF13B, MYLK, PIGN, FMO3, FKBP14, ATF6, ALDOB, SI, TAT, HTT, CABP4, POMGNT1, LEPR, PTS, AFG3L2, GPSM2, GOSR2, SUOX, PLCZ1, XPNPEP3, SBDS, MMUT, ARFGEF2, CEP135, POLE, POMP, ALG11, RDH5, CPAP, BSND, DIAPH1, POC1A, XDH, NAGA, MFSD2A, CYP2U1, EIF2B3, VAC14, COLEC10, PMS2, FARSB, PIEZO2, LAMB1, CRADD, KRT83, SH3PXD2B, CPS1, FMN2, POR, TRIP4, NDUFA9, MRPS22, CPOX, DYNC2H1, COL3A1, RFXANK, OBSL1, HADHB, COQ4, MSH6, PLCD1, FANCM, CUBN, GALE, TOE1, AIRE, SUN5, HPS1, LIM2, NSUN2, SMG8, MC4R, HSD3B7, MYOD1, KRT14, SYNJ1, MEFV, IHH, TRAPPC12, PLCE1, ALDH3A2, DHCR7, PIK3CD, DNAJC21, TNNT1, QRSL1, QDPR, FKRP, ERCC4, RNASEH1, CDK10, LAMA3, RSPH1, ITGB6, OTOGL, MFRP, IFT27, COL17A1, KIRREL1, SLC39A4, FBXO7, COX4I1, ELAC2, RAB3GAP1, STAR, LPAR6, SERPINH1, COG5, MPV17, PHOX2A, PFKM, COLGALT1, B3GAT3, TGM5, RORC, ANKS6, SPR, PKLR, TRAPPC11, FARS2, GALNT3, FGA, KIF1A, MVK, NGF, TKT, GIPC3, COL6A2, DLAT, COL6A3, CCBE1, NGLY1, POMGNT2, MYO1E, PLOD1, NPHP3, HERC2, FLVCR1, DNAJB2, PDX1, TMEM231, C3, DDHD2, SKIC2, WFS1, IL10RA, RRM2B, ABCA4, RP1L1, RLBP1, DPAGT1, ITCH, PMPCA, DSTYK, TP73, ITGA2B, PIGB, SOX18, DNAJC6, UGT1A1, VPS13A, IPO8, VPS13B, ALPL, LTBP1, CEACAM16, NEMF, VWF, KRT10, NADSYN1, IMPG2, EIF2B4, EGF, ADAM22, ACAD9, TTPA, KLC2, MTHFS, PKP1, TULP1, MMACHC, SLC34A2, CRB2, ISCA1, AASS, FCSK, IFT43, EXOC6B, ILDR1, TET2, SMO, NFU1, IQCB1, PITX3, INPP5E, ORC4, RNASEH2A, FDFT1, MED23, PRF1, ABAT, RAPSN, RHO, CLMP, IFT81, AARS1, TRIM2, NIPAL4, ALDH7A1, BBS10, RPGRIP1L, MDH2, PSMB10, ERCC1, BRAT1, SETX, CYB5A, ECHS1, DCPS, TCIRG1, FCN3, JUP, MTTP, BUB1B, AP1S1, SLURP1, MPL, YIF1B, NDUFAF6, EXOSC3, CHMP1A, IFT140, DDX59, GTPBP3, PEX5, QARS1, PDE6B, ALKBH8, KISS1R, GJB2, CACNA2D4, ALMS1, GAA, FOXE3, GFM2, CRLF1, LTBP3, PLA2G7, TH, CTNNA2, GUCY2D, ARPC1B, HHAT, TMEM67, PREPL, RAB23, AK1, SLC5A6, MEGF10, AGPS, WHRN, LIPN, OAT, TRIP11, CACNA1B, ABCA1, TBX19, FUCA1, HEXB, INSR, MYBPC1, F5, TBCD, CUL7, DPYD, PEX7, IFT52, TMEM126A, DIS3L2, AVIL, ASPA, UBR1, BCKDHA, NKX6-2, SLC12A1, MPDZ, TMC1, HR, SKIC3, RFC1, COX15, HYLS1, DNAH2, ADA, SLITRK6, DNAJB13, LAMA2, NKX3-2, MTFMT, D2HGDH, IMPG1, SLC19A2, ALOXE3, ANK1, AMH, MYF5, REN, DHDDS, KY, TTC19, FERRY3, ASAH1, HARS2, HFM1, EPM2A, TCAP, LZTR1, TRH, PPARG, HADHA, FLNB, LPIN1, GH1, KLHL7, GNS, HACE1, TRIOBP, PLG, CYP21A2, RNASEH2B, FERMT1, FOXL2, MME, RDH12, IDUA, HPS3, MPI, KIF7, CIB1, ACADSB, TMEM237, SMARCAL1, HERC1, ATP6V0A4, GLI1, ABCC8, SLC25A26, NHLRC1, MPZL2, CRBN, AP4S1, PTPRQ, TPP1, SLX4, ZNF142, PNKP, TAP1, CLCN1, GRID2, WEE2, CRYAB, MCM9, ISCU, PROC, ACADM, IVD, COL1A2, FKTN, SPRTN, H6PD, SAMHD1, ITGA3, AAAS, DCHS1, MRPL3, CSF1R, KRT85, GDAP2, ITGA8, AGBL5, NUP107, EXT2, GDAP1, FAT4, ROBO3, PERP, LRP5, DARS1, SRD5A2, RAB33B, THG1L, SGCD, RIPK4, PYCR2, CRYBB3, RAG1, LCT, CCDC39, CD36, DSC2, CR2, KCNJ1, ITGA6, MYBPC3, PTPN23, SLC25A13, ARSA, GMPPA, NEK9, OCLN, MFN2, AUH, SLC25A22, MYL3, MOGS, CPT1A, TYK2, UVSSA, BRCA2, ABCB11, MYO18B, COLEC11, CATSPER1, RIC1, AKR1D1, SPEF2, KIFBP, CTSD, MCEE, GOT2, RBM8A, CNTNAP2, CHST14, FH, CEP164, ADAMTS17, ACTL6B, DHCR24, SLC6A20, SLC34A1, CAPN15, CA12, ACP5, SLC25A19, CBS, FBP1, CLN6, RYR1, HPGD, CD8A, CYP17A1, P3H2, SFRP4, UROS, HOGA1, ASL, ANO6, MSH2, EDARADD, MRPS16, CLPP, STAT5B, MKKS, GYS1, VLDLR, TMEM165, GRIP1, PAX3, AMACR, POMT1, RAD51C, LFNG, WDR45B, HELLS, NARS2, SH3TC2, CTC1, PANK2, TEC, ATP7B, MYO5B, ERAL1, DUOXA2, CEP152, NCF4, EDAR, GJB3, EIF2B1, LIPC, CEP120, PIGF, ATP6V1A, SIX6, DNMT3B, BBS2, CLCNKB, CLCN2, LOXHD1, MCM10, BCKDHB, LAMA1, HSD17B4, SLC2A2, SGCB, PROS1, ACADS, AKR1C2, ERCC6, ZC3H14, GRIN1, EVC, HEXA, PCCA, PKD1L1, SMPD1, YARS1, PNP, SLC27A4, HESX1, SUFU, PGAM2, RELT, CYB5R3, SAMD9, PCK2, VDR, EXOSC8, FAH, PLA2G6, HAX1, VPS33A, ITGB2, IGFALS, COA6, ASNS, SC5D, MYH7, GRN, PPIL1, CWC27, FGFR3, CRB1, SDHD, NDUFS2, MTO1, F10, NDUFAF2, AGT, SLC22A12, STRA6, CA2, PIGT, SLC26A4, GPT2, CHKB, DHH, MUSK, FLVCR2, LTC4S, SLC52A3, POLR3A, PIGL, PUS1, PITRM1, ITK, SELENON, TDP2, TRAPPC2L, CASQ2, MBOAT7, CPLANE1, ACADVL, NR1H4, SLC17A5, RFX5, MYO15A, HPS5, TMC8, UNC45B, TBCK, KARS1, MARS2, SPTA1, MYO9A, LRBA, LMOD3, CNNM4, TNIK, COA7, ERLIN2, AHI1, SLC29A3, MAT1A, AMN, ESRRB, C1QC, ATP13A2, ABHD12, CTSA, ETFDH, ST3GAL3, INPPL1, OGDH, RARS1, GNPTAB, TMTC3, CHRNG, VWA1, TCTN2, LAMC3, FLAD1, PCDH12, POMC, APTX, AP4M1, CYP7B1, DYNC1I2, HSPD1, AIMP1, HPS6, SLC4A4, WNT1, LCAT, COL25A1, SLCO2A1, TXNL4A, DNAH11, IBA57, PEX10, ALX4, HAAO, MYSM1, TRAK1, DSP, CDC14A, NEUROG3, VPS13D, PEX12, KCNV2, COL4A4, ST14, NADK2, IGF1R, RPGRIP1, KCNJ10, UBE3B, TTC8, APOE, STRC, MTR, GRIK2, RTN4IP1, MCCC1, ADAMTS18, AIPL1, NALCN, ACOX1, VARS2, DOCK6, DHTKD1, AHCY, PNPLA2, ALDH4A1, CNTNAP1, CYP27B1, OPA1, LINGO1, PLCB3, VMA22, ENPP1, MMP13, CPT2, MAN2B1, FLG, FKBP10, BBS1, KLKB1, GNAT1, GALC, RNASET2, ESR1, GLYCTK, HSPG2, GP6, FANCI, SUCLA2, LDLR, ALDH5A1, SLC25A20, NDUFA10, ALDH18A1, APRT, TYR, TENM3, DPY19L2, IL17RC, TELO2, EIF2B5, DEAF1, NBAS, PEX6, PRDX1, MLC1, SERPINA1, COL4A3, NDUFV1, GJA1, ATR, GALT, NAGLU, TMX2, EMP2, DDHD1, MYO6, MRAP, NME8, PRICKLE1, LGI4, SLC25A3, NEK1, CRPPA, PDZD7, USH1C, POP1, B4GALT7, SIL1, KDM5B, CD79A, IRAK4, NTRK1, GFER, RNF168, HMGCL, SLC6A19, LIAS, ASPM, CCT5, PDE2A, GLB1, KRT25, TMEM126B, DCC, BMPER, SLC5A2, MSH3, TACO1, BBS5, DDR2, GCLC, RECQL4, DNAI1, CHST3, HFE, SCN1B, TPI1, ABCG8, CYC1, F7, PHKB, KIF14, PTRH2, MYO7A, ALX3, HLCS, FREM1, SLC25A12, DMGDH, ANAPC1, GDF1, ARSB, ELMO2, COG4, AGPAT2, ZBTB11, KCNJ16, MRPS2, ALG9, PIGV, MSTO1, ITGA7, MYH11, RFT1, SERPINB7, PLOD3, F12, PMM2, PYCR1, COL18A1, STAC3, UPB1, CHAT, AMHR2, BBS12, TUSC3, JAK3, PEX13, IL11RA, VRK1, MYL1, PNPLA6, SLC7A7, TCTN3, LIG4, ANTXR2, GYS2, MASP2, SCN5A, CTH, LRP4, GJC2, MTMR2, HIKESHI, CYP4F22, TRPV6, WNT2B, SUCLG1, SLC34A3, GPC6, NMNAT1, PHGDH, PC, ABCC6, EIF3F, STIM1, GP1BA, TK2, GATA5, DZIP1L, NDE1, NEU1, SERPINC1, KRT1, IRX5, BTD, WNT7A, DPH1, NCAPD3, DNAH8, VPS13C, CCNO, FOXRED1, LAMC2, NTHL1, NT5E, LAMB2, UNG, EIF2AK4, TTC7A, BCS1L, EXOSC9, TNFRSF10B, GGCX, PCSK1, CASR, CHSY1, TMEM138, CARMIL2, MANBA, ERCC8, VIPAS39, GRM7, ADCY6, C2CD3, SCNN1G, RSPO1, ANTXR1, ABCA2, SLC2A9, TNFRSF11A, GP9, DARS2, DNM2, EXPH5, MLPH, KCNJ11, SLC4A1, REC114, KCNA4, CNGB1, NARS1, LRSAM1, CDH23, KLHL3, TGM1, ZAP70, GLRX5, CRYBB1, ACO2, ETFA, B4GALT1, HYCC1, HPDL, TTC12, MEOX1, LCA5, NPHP1, CSF3R, EPS8L2, PDE6C, TBCE, PLEKHG2, CIT, IL6ST, SUMF1, ACOX2, DPM1, EARS2, ATCAY, CFTR, MAGI2, PTH1R, PAM16, PRSS12, CD81, TYRP1, LRRC32, ATAD3A, INVS, ROR2, TRIM32, NDST1, TONSL, CLDN19, NPR2, RNASEH2C, IFT80, CFI, SERPINF1, PIK3C2A, PTPN14, SPEG, MPDU1, GCDH, GCM2, SQSTM1, NDUFAF1, HK1, GAN, UNC80, RARS2, CTNS, ALG3, SDHAF1, SACS, SARS2, ALS2, ZMYND10, PMP22, AMPD2, CORO1A, SLC6A5, CACNA1D, GBA2, RCBTB1, B4GALNT1, SLC24A1, TACR3, GALNS, ALG8, EDNRB, RAX, LAMB3, ALDOA, SDR9C7, NPC1, TBX6, MYPN, SNAP29, CHRNE, CRTAP, PROM1, AURKC, COL11A1, RBCK1, CNNM2, KRT5, MAG, BAAT, FGF23, ALG6, DLL3, SLC25A15, TRMU, NDUFS8, IL7R, ATP6V1B1, DBH, PNPT1, PDHX, DZIP1, XPA, CYP27A1, NR0B2, OCA2, MLH1, TBX15, IFT172, TRIT1, SLC2A1, CYP11B2, SLC1A1, SMOC2, MASP1, ROM1, NTNG2, TTI2, EIF2B2, CDCA7, MOCS1, GFM1, THRB, ABCB4, DCLRE1C, STAMBP, TRAPPC6B, DSG3, TMEM222, TTC21A, CIB2, SLC4A11, B9D1, ACAD8, SCN4A, FTO, SLC5A5, TASP1, UROD, NCF1, ACE, SELENBP1, UGDH, KATNIP, SEPSECS, FTL, CHST6, SCNN1A, PRMT7, SLC44A1, ELP1, NRXN1, MTHFR, TFR2, RDX, ALG1, ZMPSTE24, IGHMBP2, RTEL1, CLCN7, MFSD8, B3GLCT, COL7A1, DNAH5, HGF, NFS1, SLC22A5, SLC12A6, FANCD2, PHYH, HSD3B2, AFP, GCH1, TPK1, KIF1C, LIPT2, NUP93, DST, ANK3, LMF1, EFEMP2, IARS1, PYGM, KCNE1, PYGL, ORC1, TMC6, KREMEN1, ECEL1, XPC, CTSC, MYORG, CYBA, MYH2, GNE, SRD5A3, ATP5F1D, C2, LTBP4, MOCS2, GLRB, CA8, GCNT2, ITPA, GLE1, SGCG, ALG12, RMND1, TPRN, SLC6A17, GEMIN5, GUSB, SCN9A, C5, TRNT1, AGXT, RSPO4, SOD1, MYL2, TUBGCP6, RIPK1, PCYT2, RPIA, LIPA, WDR35, MOCOS, TSEN2, ASS1, CD27, TRDN, CRIPT, TSFM, SLC6A3, F13B, PROP1, PYROXD1, NDUFS1, DES, ADAMTS13, HGSNAT, GPD1, SPAG1, SYNE4, VPS33B, HMGCS2, NEB, AARS2, TSHR, ADAMTS2, C8A, PEPD, CANT1, SCO2, CTSK, COL11A2, GFI1B, CYP1B1, GLDN, HAMP, TBX4, RAG2, SLC25A38, MKS1, SYNE1, DHX38, BTG4, MMADHC, DHX37, BRCA1, RALGAPA1, TTLL5, DYSF, PGAP1, ATM, OXR1, SLC12A3, FGD4, IRF8, LRIG2, CLDN14, TEX14, TMPRSS3, NDUFS4, PDHB, PDXK, PDSS1, DPYS, SCNN1B, NDUFAF5, FGG, SLC26A3, GNMT, LHX3, SLC18A3, NNT, CCN6, BRF1, ECM1, ALDH1A3, CNGA3, PIK3R5, NDUFAF3, NAXD, USH2A, DSG1, DOCK2, CYP24A1, NPHP4, DLD, COLQ, SOST, GALK1, AK2, ALDH6A1, SURF1, RAB27A, NPHS1, TOGARAM1, GPAA1, ANO10, PDSS2, PIGM, TREX1, BFSP1, SPTBN2, CYP11B1, RP1, BBS4, KERA, PIGG, POLH, SEC23A, MYO5A, MMP20, ITPR1, PNPLA1, KIAA1549, ACP4, TPO, VPS41, MCM4, ABCA12, ERCC2, DNASE1L3, CLPB, FTCD, GDF6, SDHB, NBN, TAPT1, PXDN, CAPN1, TRPM6, MGME1, ORAI1, DNAI2, BCHE, WNK1, ADK, SLC7A9, HPS4, GATM, PIGQ, NDUFS3, SPTBN4, TUBGCP2, GLDC, CAD, LIPH, DDC, EPB41, SLC52A2, GRM6, SLC26A2, KIAA0586, PCBD1, LHCGR, ERCC5, TGDS, EOGT, TTC21B, DNAJC12, ADAM9, ALB, ADGRV1, SAR1B, CDT1, SLC45A2, CEP41, PGM1, IDH3A, RAB3GAP2, ITGB4, PLOD2, NAGS, TECTA, ELP2, ALOX12B, SGSH, CLN3, LDHA, SPG11, ATP6V0A2, MCM3AP, FOXN1, POLR3B, PAH, COL6A1, HTRA1, ETFB, CHRND, BBS7, MMAA, DHODH, CDH3, LTBP2, LDHD, PLD1, STAT2, UNC45A, SGCA, BOLA3, EVC2, PMPCB, PEX26, COQ6, TRMT10A, SLC9A3, ANO5, SLC1A4, CACNA2D2, HOXB1, MCPH1, CYP4V2, CPA6, VARS1, SCARB2, MARVELD2, PIEZO1, COX20, PGM3, METTL23, TANGO2, PIGO, PCYT1A, ERCC3, WNT10A, MCCC2, LARS2, CARS2, MLYCD, CNGB3, MAN1B1, IL36RN, CD3G, CPN1, PTF1A, RPL3L, GLRA1, ALG14, TBC1D24, SLC37A4, ESCO2, PAPSS2, HSD11B2, ADAMTSL4, CAPN3, PLEKHG5, MPO, ADSS1, POLG, TMPRSS6, AFG2A, GM2A, TAP2, HGD, TYROBP, TRAPPC9, SLC24A4, PLAA, ALG2, TMPRSS15, NEK8, SLC25A46, PCDH15, SAG, AP4E1, GSS, C12orf57, COL13A1, EXTL3, NBEAL2, TSEN54, HS2ST1, PINK1, TALDO1, SDHA, MCOLN1, HARS1, GRHPR, NUBPL, PIGS, SLC19A3, PSAP, TNFRSF11B, GNRHR, GLS, AGL, FECH, CEP104, PPT1, UNC13D, CC2D2A, MAPT, GHR, WDR19, PEX19, FANCA, UBE2T, DDB2, CA5A, OTOA, BSCL2, DAAM2, HBB, ACAT1, SLC13A5, GNB3, GUCY2C, SLC11A2, GCGR, CEP78, CERS3, PEX1, ALAD, CHRNA3, FRAS1, PADI3, GAMT, TOP3A, AQP2, PRLR, COG7, LINS1, MSTN, COASY, OXCT1, SEC23B, ABCG5, ARG1, OTOF, ARL13B, LRPPRC, DSG4, AGTR1, ADAMTSL2, WNT10B, GMPPB, TMEM107, SPINK5, LPL, UMPS, B3GALNT2, GBE1, CLN8, OSGEP, TARS1, KCNQ1, GPI, TTN, CP, DNAAF19, GBA1, NT5C3A, TRMT1, CFD, DONSON, INTS1, NDUFV2, IFNGR1, ZP1, WDR62, ADSL, MTRFR, GRXCR1, ACY1, PGAP3, PCCB, NXN, ERBB3, ASPH, ATP8B1, FZD6, CD3D, ESPN, SLC12A2, FGB, LBR, SLC3A1, FOXE1, ETHE1, ABHD5, F13A1, NDUFA8, HEPACAM, USB1, SLC30A10, ISCA2, PSAT1, COQ9, SCUBE3, FYCO1, WDPCP, FXN, FANCC, ARV1, CDK5RAP2, IDH3B, CLDN10, TMEM216, FA2H, PARS2, PAX7, MERTK, CHRNA1, L2HGDH, COL27A1, BPGM, LYST, CLDN16, MC2R, WWOX, PPIB, GPHN, ABCC2, GCK, ARMC9, CWF19L1, GHSR, DNAH9, DOCK8, MATN3, SERPINB8, DOK7, CYP26C1, RAD50, GSR, NR2E3, CEP290, FANCE, JAM3, HIBCH, IYD, POMT2, LMAN1, CDAN1, SLC9A1, CARS1, DHFR, SGPL1, MYO3A, DHPS, AMT, INPP5K, YARS2, SNX10, DSC3, CSPP1, GFPT1, PNPO, P3H1, CABP2, ATG7, TBX21, PHKG2, ATP2A1, SLC6A9, CREB3L1, IFT122, LONP1, TIMMDC1, LSS
Column: 41525_2023_383_MOESM2_ESM.xlsx-Supp_Table4_gnomAD_EAS_GCR-SYMBOL
Caption: Supplementary Tables 1-11

Genes (1580): RNF168, MPZL2, EIF2B4, NDE1, CD59, CLN8, PCNT, DOCK7, KDM5B, PEX5, CTSA, STT3A, UFM1, CYP1B1, GMPPA, KCNV2, PAX1, IMPG1, AGL, GZF1, COL1A2, PRKRA, RAD50, CSGALNACT1, IL12RB1, OTOGL, AGT, PROP1, SEMA4A, AAAS, COL6A2, POLE, COX15, CRPPA, OTOF, HPGD, SCNN1A, ATP7B, HPS1, SMPD1, FKBP10, LRIG2, TDP2, PUS1, SIL1, KIFBP, PLCZ1, SLC25A1, TALDO1, GALC, CHRNG, LHB, ANO5, POMT1, PCBD1, ABHD12, DPAGT1, ERCC8, CNPY3, TCIRG1, CLCNKB, PFKM, PAX3, SERPINC1, ORC1, NEB, DNAAF5, SLC3A1, OTUD6B, ENPP1, BBS5, NAGLU, DIS3L2, KATNB1, B9D2, PEX6, SACS, MASP1, MYO18B, SLC22A5, UNC45B, FASTKD2, ACADS, ABCC6, SDHAF1, ASL, FLVCR1, CLDN19, TONSL, ESCO2, CLDN1, PNPT1, SERPINH1, PLCD1, LRTOMT, KISS1R, GALE, DNAH2, RPGRIP1, ITGA3, LRPPRC, DHX38, ATF6, ESRRB, TBC1D23, DHODH, NOS1AP, GLDN, ABCC2, DES, GSX2, FAR1, TMEM260, GPI, CC2D2A, SPR, CYP11B1, GP1BA, CEP78, SLC1A1, CNTNAP1, SPARC, PIGT, WNT10A, NTRK1, DNM1L, MFN2, SAMHD1, COL17A1, KCTD7, VIPAS39, SLC34A2, DBH, EPS8L2, COX6A1, GRHL2, GAD1, MRPS22, PEPD, SLC12A6, ABCB11, NDUFS2, OXR1, POMC, RSPO1, D2HGDH, FMN2, OTOA, TRAPPC12, SIX6, LAMB2, GCM2, HPS6, DCHS1, AMH, GMPPB, IYD, IDUA, NPHP3, EMC10, DCDC2, VHL, ALG12, PERP, PHKB, VPS33A, SCO1, SLC35A1, UVSSA, ITPR1, AMPD2, MAGI2, TRPV6, IQCB1, SLC45A2, HOGA1, STAC3, DSTYK, RNASEH2B, LTBP4, TPK1, DNAH11, FLG, OXCT1, IL17RD, ASAH1, TPO, CNGB1, STAT5B, ITGA8, AFG3L2, CHKB, PLAA, LTBP1, BBS10, ANTXR1, KRT85, RARS2, RPL3L, CUBN, IRAK4, MCM3AP, GLI1, SPG11, GFM2, PNP, TMX2, PDZD7, COL25A1, SLCO2A1, NCKAP1L, TRPM6, BTG4, WNT1, STAMBP, HPS5, HIBCH, PRICKLE1, SI, NEK8, ERCC2, C8B, GUSB, TNFRSF13B, MMP13, PCCA, PIGB, COPB1, CD27, TTC8, AVIL, CDH11, HSPG2, EIF2B2, APTX, PLCB3, JAGN1, GLRX5, TEC, LONP1, KRT25, SERPINB7, AKR1D1, P2RY12, TBC1D24, ITGB4, DBT, IBA57, PSPH, NPR2, SVIL, LARS2, MIPEP, NDUFAF3, PCCB, TNFRSF11B, EXOSC9, TG, RHO, ISCU, BLTP1, FBP1, CEP120, GALT, KRT10, DYNC1I2, DLL3, MSRB3, CHRND, SLC30A10, ADAMTSL4, MMP2, CRYAB, RNASEH2C, SEC23A, PITX3, COLEC10, ALOXE3, GALNS, FRAS1, SPTBN2, DNAJC6, SLC25A4, GUCY2D, CAPN3, TCTN3, ALDOB, RDH5, TRH, RFC1, COX20, GLE1, FIG4, DPM1, RIPK4, QDPR, TH, SHMT2, GNB3, FANCD2, GFM1, TAP2, SLC33A1, EIF2AK3, TWIST2, HR, GJB2, TYK2, ATAD1, CANT1, DDX59, BRAT1, SCYL2, CYP2R1, MTFMT, EMP2, RDH12, ERCC4, STRA6, LAMA2, SLC6A5, UGDH, FGB, NDUFS1, CYP11B2, MNS1, FA2H, HGF, EIF2B1, ANK3, RMND1, DAAM2, PYCR2, ERCC5, FREM1, WNT10B, FADD, MATN3, TMPRSS15, PANK2, SPAG1, GM2A, HARS1, XPA, COL7A1, WDR35, PCYT2, ROBO3, RAX, ELP1, STAT2, HARS2, VDR, MKS1, CHRNE, AGXT, PROC, PGM3, DST, SERPINB8, KLC2, JAM2, CDH23, HJV, DHTKD1, EDAR, PDE6B, TUBGCP4, MSTN, GPAA1, DMXL2, F5, COG7, DMGDH, BCKDHB, ARG1, EXOSC3, CTPS1, POR, IHH, SLC12A1, SECISBP2, MYBPC1, PADI3, MYL3, COQ8B, COG5, DYNC2LI1, CDIN1, HTT, SDHA, DCPS, CYP26C1, F7, UROD, PSAP, CYB561, ST14, GLDC, IL7R, PRPH2, ABAT, ITGA6, NDUFV1, LTBP2, SGSH, DUOXA2, PAH, FANCI, TYRP1, PTPRQ, SLC5A5, IGF1R, DCC, SERPINF1, CEP57, KLK4, SLC5A6, GCGR, C19orf12, PYCR1, PRG4, RIC1, MYO1E, TBX15, PLA2G6, ZC3H14, AIMP1, HYLS1, GNE, PYGM, ALX1, AK1, MEFV, CTSF, PIGG, DDHD1, IL11RA, KCNQ1, DHCR24, ANO10, SLC2A10, PSMB10, LTBP3, MTMR2, UPB1, KRT14, NPC1, MPDU1, NGF, ACAT1, SUMF1, RFX5, INTS1, MYO5B, MSH3, MEGF10, LRBA, NME8, LIAS, CAD, PGAM2, GYS1, ERCC1, HFE, PMS2, LDLRAP1, GRIK2, SEPSECS, AMN, CYBA, B3GAT3, FARSB, QARS1, IL1RN, CEP41, ATP6V1A, VPS33B, KRT18, UFC1, GNRHR, GYS2, TRAK1, AP3B2, RYR1, P3H1, FOXE1, BSCL2, TRMU, BTD, MMAB, GIPC3, CATSPER1, CNNM4, CDK5RAP2, HGSNAT, PLOD3, INSR, GLS, ASPA, GAA, NUP85, ADA2, RAD51C, HSD3B7, WDR19, PYROXD1, MAPKBP1, TRDN, ALX4, TIMMDC1, ALDH3A2, SLC2A2, RALGAPA1, MFRP, PHKG2, MFSD8, DNMT3B, MC4R, CNGB3, MECR, GGCX, BRCA2, EDARADD, HMGCS2, AP4S1, ADSL, TKFC, ALG11, ELP2, TUSC3, SDHD, CTNS, GLRA1, MMACHC, MPV17, TPP1, ALG8, AIMP2, ECM1, ERCC6, AMT, MTRR, KRT1, SLC34A1, EXT2, RTEL1, LRP5, CYP4V2, MME, MUSK, FGD4, TTI2, ALPK3, MED23, ACOX2, GLB1, AARS2, WHRN, PPARG, ROR2, NALCN, LCAT, GEMIN5, UNG, LSS, AP3B1, HINT1, ATR, AASS, TRAPPC6B, OPA1, TSFM, CDK10, SAMD9, XRCC4, PCYT1A, CYC1, NIPAL4, MLPH, P3H2, FGF5, PDE6D, CLN3, ALPL, FUCA1, CPS1, DNASE1L3, NFU1, LOXHD1, LDHD, ERCC3, TGM5, DHCR7, CUL7, LIPT2, STAR, XPC, CD3E, GJC2, SBDS, CTNNA2, ASPH, KRT83, UBE3B, HLCS, ALKBH8, MASP2, IREB2, TRIP4, TGM1, CD36, PIK3R5, INVS, CRIPT, CRYBB1, TENM3, FLVCR2, GPSM2, CHRNA1, POC1A, SLC25A46, SLC25A19, CHST3, CARD9, HEPACAM, BBS4, TTC21A, MVK, KCNJ13, ARFGEF2, UNC13D, TARS1, LAMA3, NGLY1, ALOX12B, LGI4, NPHP1, MPDZ, TYR, DSC2, MSMO1, DONSON, NT5C3A, ITGB2, HSD17B4, ADAMTS3, MARVELD2, NKX3-2, PIGL, ALG14, MEOX1, PIEZO1, GBE1, PRSS12, FDXR, UGT1A1, TUBGCP2, DLD, IFT122, MLYCD, SCN5A, SORD, LMBRD1, RUBCN, PNPLA1, EPB41, SLC25A13, ITGA2B, SLC39A4, OTOG, PEX7, POLH, FANCM, ADAMTS13, TKT, CCDC47, RELT, EGF, P4HTM, ABCG8, MCOLN1, CASQ2, SLC2A9, UROS, HTRA2, PLCB1, SLC19A3, IMPG2, SMARCAL1, TAP1, GCDH, ZNF142, UBE2T, MYO9A, ERBB3, DOCK6, LMAN1, KLHL7, BCS1L, TUBGCP6, HEXA, TSPEAR, SLC18A3, SPTBN4, NDUFV2, ETFDH, SLC24A1, NUBPL, RP1, TECRL, RP1L1, AHI1, TBCK, NNT, VWF, PRKN, GJB3, NKX6-2, FTO, UBR7, MED25, ACY1, SRD5A3, PAX7, SNX10, CNTNAP2, ADSS1, PRDM5, LPL, WEE2, WNK1, CD81, IDH3B, CIT, KCNJ1, SLC5A7, FARS2, LFNG, STX3, PNPO, PTF1A, GNS, HFM1, AP4E1, RBM8A, NUP93, KLHL3, CHMP1A, VLDLR, PTH1R, CDH3, BCKDHA, NPHP4, SKIC3, EXOSC8, LPIN1, CSF3R, AUH, ISCA1, STRC, CFD, FBXO7, AP5Z1, LAMC3, GBA2, KIF7, ACADVL, ANK1, IFT81, TRAPPC2L, EARS2, TCTN2, BCHE, SLC1A4, TMEM165, CLCN7, NR1H4, RTN4IP1, KIRREL1, RASGRP1, CLDN10, LIPH, FBLN5, SCO2, MMAA, C8A, ATP6V0A4, INPP5E, RRM2B, TK2, COL6A1, MTO1, SLC44A1, SERAC1, PC, OCLN, ADCY6, VPS13C, CLDN16, KDELR2, FOXI1, COASY, NAGS, CYP17A1, DDR2, SLC7A7, BSND, SLC12A5, SDR9C7, FGFR3, CYP21A2, PKP1, DUOX2, H6PD, VARS1, TRAPPC11, KIF14, POMGNT1, NBN, MTTP, INPPL1, ATP6V1E1, FZD6, GRN, ABCA3, LAMC2, ARL13B, ANGPTL3, DNMBP, PIGS, PDE6C, IGHMBP2, PGAP3, STUB1, ADAMTSL2, SLC25A20, CDC14A, SYNJ1, VAMP1, RBCK1, CABP4, TMPRSS3, KRT5, XPNPEP3, DTNBP1, SYNE4, IFT140, CD55, CEP290, VMA22, BUB1B, SEC23B, AP4B1, HHAT, HERC2, MPL, ITGA7, TSHB, SGCG, POMT2, MCCC1, PEX12, SZT2, CEP250, COL27A1, ABCA12, ACADSB, GOT2, RNASEH2A, FDFT1, MYF5, SLC22A12, PEX19, SLITRK6, ELAC2, MYO3A, APRT, EMC1, LRSAM1, PDSS1, RAG1, HYCC1, FTCD, PKLR, AP4M1, YIF1B, CPT2, SGCB, NDUFA10, PROS1, SLC39A13, CPOX, PITRM1, MYO15A, EFEMP2, TRMT1, DNAJB13, ETFB, ZNF335, ABCA2, RPGRIP1L, SNAP29, NR0B2, F12, IMPA1, NTHL1, SC5D, PCSK1, MYL2, GCLC, CHST6, GRIP1, FKRP, SLC26A3, GPD1, MOGS, GDAP1, PTRH2, NPHS1, CFTR, BIN1, NARS1, AK2, VPS37A, GLYCTK, MANBA, TMC6, DPYS, ALAD, DSG3, NANS, KIF1A, ATP6V1B1, TBX6, NUP188, PKD1L1, CACNA2D2, HESX1, MYOD1, IFT80, SLC25A22, DOCK2, SLC19A2, GHRHR, GH1, MYO6, MBOAT7, GNMT, DNAH9, ABCB4, UMPS, SH3TC2, LIPN, ABCG5, TF, LIG4, CPN1, GBA1, VPS53, BFSP1, IRF8, WWOX, MICU1, PGAP2, DNAJC12, ASCC1, MPO, ADAMTS17, ALDH7A1, PRLR, AIRE, CDAN1, SLC25A26, CTH, NEK9, VPS13B, BBS2, CAPN1, PIGQ, UBA5, NFS1, TMEM237, DNAI2, MMADHC, CCDC39, PYGL, ACOX1, NEU1, DRC2, PROM1, GNAT1, PPIP5K2, ACADM, RAPSN, NDUFS3, TMIE, PRKDC, MPI, GALNT2, RLBP1, DYM, CKAP2L, ILDR1, SURF1, LMOD3, SCARB2, GPNMB, EIF2B3, CTC1, DNAAF1, COL6A3, FMO3, CA12, HACE1, CRB2, ALG3, TTC19, FANCC, FOXRED1, HADHB, QRSL1, GYG1, DNM2, PIEZO2, AKR1C2, ATM, IFT172, SCN1B, GTPBP3, PTPN14, NMNAT1, BBS7, CLDN14, KIF1C, MAT1A, TRIT1, PCDH15, TMTC3, CFAP410, GDAP2, MYH2, MKKS, C2, PEX10, CNGA3, PEX13, TTPA, IPO8, CLPB, TACR3, CPLANE1, DSG4, EXOSC2, GSS, STIL, HSD11B2, HSF2BP, SPINK5, GSR, HELLS, ANTXR2, NCF2, LDLR, SELENON, DOCK8, NRXN1, KIAA0586, ENAM, HPS3, SLC25A38, SLC26A2, COL11A1, NFASC, FOXN1, LMNA, ATP8B1, PLEKHG2, C2CD3, C1QB, TRIOBP, LMF1, VPS51, CNNM2, NDUFS7, CRLF1, COQ9, ABCC8, DPH1, RSPO4, BPGM, ATG7, PIGU, ECHS1, VWA1, CACNA1D, STRADA, BMP1, TULP1, SCUBE3, CHAT, GPR68, GFPT1, GRXCR1, LCA5, RSPH1, RFT1, DHPS, DNAH5, RIPK1, KCNE1, SPINT2, ADGRG1, TEX14, KCNJ10, JAK3, FXN, CFAP298, DSC3, GP1BB, FGG, MSH2, GALK1, TBCD, TTN, ACE, USB1, LIPC, TRIP11, DHH, XDH, TSEN2, MDH2, MMUT, SUN5, TREX1, LEPR, SCN4A, INPP5K, BRCA1, RAB33B, LCT, GRM6, POLR3A, NADSYN1, CCN6, MOCS2, EPM2A, ATP2A1, DEGS1, CASR, MAN2B1, LHX3, TTC7A, ABCA1, ETFA, EPG5, F13B, TGDS, GCNT2, AGTPBP1, DYNC2H1, PXDN, MOCS1, CCBE1, MCM10, PLA2G7, NCF4, PLOD1, ERAL1, PSAT1, GPHN, NXN, SMO, COL3A1, NEK1, NDUFS8, AGRN, HSD3B2, LIPE, CD3G, NT5C2, DLAT, F2, L2HGDH, B3GLCT, THG1L, COL13A1, ACAD9, FAH, DCLRE1C, PLD1, COQ6, IFT27, TREM2, UNC45A, BBS12, SPEG, ADA, FCN3, MAN1B1, PLOD2, ESPN, SCN9A, SLX4, TELO2, SLC12A3, SLC6A17, FLNB, PPA2, ZAP70, CHSY1, ATCAY, MCCC2, PEX16, TSEN54, DNAH8, CTSC, FERMT1, ITGB6, KCNJ16, MYH11, MCPH1, SLC25A12, ETHE1, C1QC, NTNG2, RAB28, SLC17A5, CR2, TMEM107, FGF3, KDSR, REN, RBBP8, GATA5, ALDH18A1, C3, ASNS, ALG9, APOE, PDHX, ATP6V0A2, C5, AQP2, KARS1, CTSD, NDUFS4, PNKP, SULT2B1, SLC29A3, SELENBP1, SKIC2, WNT7A, MYO7A, JUP, IDH3A, ACP4, PIK3C2A, PLCE1, MTR, NBEAL2, CYP24A1, PARS2, KCNA4, CLCN1, EDN3, ADGRV1, LZTR1, ALDH5A1, SLC6A19, DSP, TMC8, GAMT, MYBPC3, ANO6, NAGA, UGP2, SLC26A4, SLC27A4, MYH7, SLC6A9, SERPINA1, FH, DSG1, SQSTM1, CA2, VPS13A, SLC4A11, DARS2, SDHB, CPA6, SP110, MARS2, ALDH4A1, DNAAF19, CERS3, CA5A, OCA2, COL18A1, HBB, PPT1, B4GALT7, DOK7, NDUFA9, MSH6, WDR1, PPIB, HTRA1, HK1, TMPRSS6, ECEL1, DRAM2, TTLL5, ZP1, CHRNA3, PLG, SLC4A4, BBS1, SLC5A1, SRD5A2, CEACAM16, MTHFR, ALDOA, ALX3, SLC25A3, MLC1, GFER, ALG6, CYP4F22, PRF1, CARS1, SUCLA2, PGM1, TTC5, CYP27A1, SLC24A4, SPEF2, LBR, ZMPSTE24, CRYBB3, CPAP, GUCY2C, COLEC11, NPC2, FECH, YARS1, LRP4, TPI1, PRSS56, EVC2, CABP2, LHFPL5, LIFR, IGFALS, ARPC1B, LAMA1, SLC25A15, GHR, DIAPH1, DNAI1, AEBP1, SLC52A3, CTSK, PEX1, PINK1, PRUNE1, GRM1, HOXB1, FANCA, EIF2B5, CCDC40, COLGALT1, SLC6A20, PIGV, TPRN, SLC11A2, ANKS6, PIGN, IARS1, RCBTB1, HMGCL, ALG2, AGPAT2, DPYD, ACAD8, MYL1, NDUFAF1, GLRB, DYSF, SUOX, PIGM, TMEM67, WNT2B, NHLRC1, COL11A2, HPD, PMP22, CEP152, TFR2, NUP107, ALMS1, GALNT3, RAB3GAP1, KYNU, LIPA, SUCLG1, FANCE, PIGO, RPIA, RECQL4, POMGNT2, ALG1, FSHB, LAMB3, PCDH12, RARS1, XYLT2, CRADD, CEP83, HAX1, MYLK, NDUFB3, RAG2, SLC4A1, NARS2, ASPM, NT5E, SCNN1B, SLC5A2, LAMB1, FCSK, EXTL3, GP6, RDX, TTC21B, MGAT2, CLMP, ABCA4, HPS4, TWNK, CLCN2, UNC80, POLG, WFS1, PMM2, TCAP, SGCA, ITK, PCK2, CYB5R3, CCT5, TECTA, CYB5A, EVC, ZMYND10, THOC6, SARS2, SLC34A3, ORC4, CYP7B1, PNPLA2, PHYH, MYPN, TAPT1, PHGDH, KRT8, TRAPPC9, LIM2, SLC12A2, HGD, AGA, TRIM2, OBSL1, COL4A3, SLC24A5, ARSA, NDST1, CEP104, PISD, FTL, NDUFAF4, SPTA1, SYNE1, ASS1, B3GALT6, ACO2, GRHPR, TMEM231, CRBN, THRB, PSMB8, ADAMTS2, LPAR6, FAT4, ADAMTS18, TANGO2, SGCD, VARS2, B3GALNT2, SLC7A9, MESP2, CACNA1B, OAT, GRID2, MOCOS, GPT2, PIK3CD, ATP13A2, RTTN, CLN6, ANAPC1, DNAJC21, LYST, CEP112, TBX21, TMEM138, HADHA, FKTN, CYP2U1, RAB3GAP2, MFSD2A, PAPSS2, MERTK, ABHD5, ALB, LHCGR, FANCF, LTC4S, FBXL4, FOXE3, ALS2, NDUFAF5, ALDH6A1, GRM7, SLC10A1, C12orf57, CPT1A, TRAPPC4, CDT1, USH2A, ARSB, CYP27B1, TOP3A, BAAT, COL4A4, BMPR1B, CEBPE, AIPL1, MEGF8, IVD, MLH1, MYO5A, F10, CD79A, GP9, COLQ, RAB27A, TP73, CFI, ROM1, DARS1, ADARB1, AARS1, CRTAP, POLR3B, HAVCR2, SETX, CLCC1, GFI1B, NHLRC2, GNPTAB, ARL3, CRB1, HSPD1, FLAD1, ALDH1A3, CAPN15, FBXL3, ATAD3A
Column: 41525_2023_383_MOESM2_ESM.xlsx-Supp_Table5_gnomAD_SAS_GCR-SYMBOL
Caption: Supplementary Tables 1-11

Paper: PMC10661700 (part 4 of 6)
